Paper: PMC11414252
Gene lists read by software from the paper's tables and supplementary files (Rummagene). Names were converted to human gene symbols, whatever the organism studied; row order is not kept.

Column: 12985_2024_2503_MOESM1_ESM.docx-0-RBPs
Genes (23): DDX41, DDX6, DDX60, G3BP1, NONO, PCBP1, PCBP2, RNF111, RNF122, RNF125, RNF170, RNF185, TRIM13, TRIM14, TRIM25, TRIM3, TRIM4, TRIM40, TRIM56, TRIM65, ZCCHC3, ZFYVE1, ZNFX1
